Paper: PMC7549434
Source: Rummagene, which extracts columns of genes from supplementary tables. Genes are given as human symbols even where the study used another organism, and not in the table's order.

Column: Table_5.xlsx-phosphatidylinositol_signaling-Probe
Caption: the motor endplate (nominal p < 0.05, FDR q < 0.25; Figures 4A–C and **Supplementary Table S5**)  Detailed values of RNA-seq analysis. TPM of 22,382 genes in input RNA and IP RNA. Results of GSEA analysis of two KEGG gene sets and five our own gene sets that were enriched at the motor endplate of TA muscle  Click here for additional data file
Genes (72): PIK3C2G, PLCB3, PLCB2, PIK3R1, DGKI, ITPR1, DGKE, CALM3, PIK3R3, PI4KB, INPPL1, CDS2, INPP5A, INPP4A, PI4KA, DGKD, PLCD1, DGKG, PLCE1, SYNJ2, CALM1, INPP5E, OCRL, PIP4K2A, CALML3, PIK3C3, INPP4B, PIP5K1C, PIK3CA, PLCD3, PIK3R5, ITPK1, PIP5K1A, CALM2, ITPR2, PRKCA, INPP5J, PIK3C2B, PLCD4, PTEN, PIKFYVE, DGKZ, PIK3CG, PLCZ1, INPP5B, PRKCB, PLCB1, PIK3CB, PIP4K2B, PIP4K2C, IMPA2, PLCG1, IMPA1, PIK3CD, ITPR3, PIK3C2A, SYNJ1, INPP5D, DGKQ, CDS1, DGKB, DGKH, PLCB4, ITPKA, PIP5K1B, ITPKB, INPP5K, CDIPT, DGKA, PLCG2, IPPK, INPP1

Column: Table_5.xlsx-ECM_receptor_interaction-Probe
Genes (83): THBS1, COL2A1, ITGA2B, ITGA1, LAMA4, COL5A2, COL4A4, COL1A2, THBS2, CD36, CHAD, ITGA7, LAMC1, RELN, ITGA4, LAMC2, COL6A1, ITGA8, ITGB3, ITGA3, VWF, THBS3, GP1BA, ITGA10, ITGA6, LAMB2, SV2B, COL6A6, SV2C, TNR, ITGB6, COL5A3, HSPG2, SV2A, SPP1, ITGA5, COL4A1, COL4A6, GP5, SDC2, LAMC3, COL5A1, COL3A1, IBSP, TNN, COMP, FN1, CD44, GP1BB, DAG1, ITGB8, VTN, GP6, SDC3, COL6A3, SDC1, LAMB1, ITGA9, GP9, COL11A2, LAMB3, ITGA2, TNC, ITGA11, COL1A1, LAMA2, TNXB, ITGB7, ITGB1, LAMA1, THBS4, COL11A1, LAMA5, LAMA3, ITGB4, CD47, AGRN, ITGB5, ITGAV, HMMR, COL6A2, COL4A2, SDC4

Column: Table_5.xlsx-motor_endplate_gene_set-Probe
Genes (17): COL13A1, CHRNB1, CHRND, CHRNE, UTRN, MYO9A, RAPSN, COLQ, CHRNA1, LRP4, LAMB2, PREPL, TTN, DOK7, LAMA5, MUSK, PLEC

Column: Table_5.xlsx-diacylglycerol_kinases-Probe
Genes (10): DGKH, DGKZ, DGKQ, DGKB, DGKI, DGKA, DGKG, DGKK, DGKD, DGKE

Column: Table_5.xlsx-phosphatidylinositol_kinases-Probe
Genes (29): PIP4K2C, PIK3CD, PI4K2B, PIK3C3, PIK3R2, PIK3C2A, PI4K2A, PIK3CA, PIK3IP1, PIK3AP1, PIK3CB, PI4KA, PIP5K1A, PIK3C2B, PIKFYVE, PIK3C2G, PIP5K1B, PIK3R1, PIK3R4, PIP5KL1, PIP4K2A, PIK3R5, PIK3R3, PIK3CG, PI4KB, PDPK1, PIK3R6, PIP5K1C, PIP4K2B

Column: Table_5.xlsx-phospholipases-Probe
Genes (55): PLCG2, PLCB2, PLA2G3, PLA2G12A, PLD3, PLA2G6, PLD1, PLAA, PLA2R1, PLA2G4E, PLA2G2C, PLCD3, PLCL2, PNPLA1, PLA1A, PNPLA8, PLCG1, PLA2G4A, PNPLA2, PLA2G4C, PLA2G2D, PLB1, PNPLA3, PLA2G4D, PLCD4, PNPLA6, PLA2G10, PLCD1, PLA2G12B, PLCZ1, PLD4, PLCXD2, PLA2G4F, PLA2G7, PLCB4, PLD6, PLA2G2F, PLCXD3, PLCB3, PLCH1, PLCL1, PLD2, PLCH2, PLCXD1, PLBD1, PLA2G15, PLA2G1B, PNPLA7, PLCB1, PLA2G5, PLA2G2E, PLBD2, PLCE1, PNPLA5, PLD5

Column: Table_5.xlsx-integrins-Probe
Genes (30): ITGA8, ITGA6, ITGA1, ITGA5, ITGB1BP2, ITGAE, ITGB4, ITGB7, ITGB8, ITGAX, ITGAL, ITGAV, ITGB1BP1, ITGA3, ITGA4, ITGAM, ITGBL1, ITGB1, ITGB3, ITGAD, ITGA2B, ITGA9, ITGB2, ITGA7, ITGB6, ITGB3BP, ITGA11, ITGA2, ITGB5, ITGA10

Column: Table_5.xlsx-laminins-Probe
Genes (11): LAMC2, LAMC3, LAMA1, LAMC1, LAMA2, LAMA4, LAMB1, LAMA3, LAMB2, LAMA5, LAMB3
